Paper: PMC5226702
Gene lists read by software from the paper's tables and supplementary files (Rummagene). Names were converted to human gene symbols, whatever the organism studied; row order is not kept.

Column: EHP251.nxml--Gene
Caption: region that passed the multiple testing correction among the arsenic candidate SNPs was 10q24 (**Table 4**)  Top Candidate SNPs of percent arsenic species and principal components of arsenic speciesAS3MTCNNM2USMG5GSTO1GSTO2
Genes (5): AS3MT, ATP5MK, CNNM2, GSTO1, GSTO2
